Source: Rummagene, which extracts columns of genes from supplementary tables. Genes are given as human symbols even where the study used another organism, and not in the table's order.

Genes (6): AMACR, CD44, GFAP, MUC16, PIP, PTPRC
Column: IJC-146-3485-s001.docx-3-Marker
Caption: stratification details of cancer patients and asymptomatic individuals are provided in Supporting Information Tables **S1**  Appendix S1. Supporting Information  Click here for additional data file

Paper: PMC7217040
